Paper: PMC10265910
Source: Rummagene, which extracts columns of genes from supplementary tables. Genes are given as human symbols even where the study used another organism, and not in the table's order.

Column: 12984_2023_Article_1198.pdf-9-Cohort
Genes (6): ARCN1 CCL21 IFT172 MTR SLA SLC17A5
